Paper: PMC8438239
Gene lists read by software from the paper's tables and supplementary files (Rummagene). Names were converted to human gene symbols, whatever the organism studied; row order is not kept.

Column: fonc-11-676609.nxml--Gene_symbol
Caption: 5 circRNAs, namely, hsa_circ_0016456 (degree=64), hsa_circ_0008617 (degree=30), hsa_circ_0001955 (degree=26), hsa_circ_0003954 (degree=21) and hsa_circ_0076726 (degree=14) (**Table 1**)  Basic characteristics of the top 5 differentially expressed circRNAs in the ceRNA networkCENPFARHGAP11ACSNK1G1NEDD4LMCM3
Genes (5): NEDD4L, CENPF, CSNK1G1, ARHGAP11A, MCM3
